Source: Rummagene, which extracts columns of genes from supplementary tables. Genes are given as human symbols even where the study used another organism, and not in the table's order.

Genes (11): AURKA, BCAR1, CCNB1, CDCA8, CDK1, KIF20A, KIF4A, MKI67, PRC1, TPX2, UBE2C
Column: v1.xml-Table_1-Abbreviation

Paper: PMC13804690
